Paper: PMC12757106
Gene lists read by software from the paper's tables and supplementary files (Rummagene). Names were converted to human gene symbols, whatever the organism studied; row order is not kept.

Column: fgene-16-1718626.nxml-TABLE_2-Gene
Genes (20): GK GBP2 XPO6 MAPK14 MUC1 OPLAH TRIP6 PGS1 H2BC12L GNAI3 KREMEN1 USB1 MMP9 ALPL LIMK2 CD55 SH2D1B DSC2 SOCS3 SLC2A3
